Paper: PMC12332173
Source: Rummagene, which extracts columns of genes from supplementary tables. Genes are given as human symbols even where the study used another organism, and not in the table's order.

Column: 41467_2025_62319_MOESM2_ESM.xlsx-D1-Gene_list-Gene_Name
Genes (504): ABCC8, ACE, ACTG2, ADA2, AFF3, AGT, AGTR1, AHI1, AKR1D1, AKT1, ALDH18A1, ALDH1A2, ALG8, ALG9, ALMS1, AMER1, AMMECR1, ANKLE2, ANKRD17, ANKS6, ANOS1, AP2S1, APC2, ARID1B, ARL3, ARL6, ARX, ASPM, ATN1, ATRX, B3GLCT, B4GAT1, B9D1, B9D2, BBIP1, BBS1, BBS10, BBS12, BBS2, BBS4, BBS5, BBS7, BBS9, BCOR, BICC1, BMP4, BMPER, BNC2, BRCA1, BRCA2, BRIP1, BUB1, BUB1B, CASK, CC2D2A, CCDC141, CCDC28B, CCNQ, CD96, CDC42, CDC5L, CDC73, CDK5RAP2, CDK6, CDKL5, CDKN1C, CENPF, CEP120, CEP135, CEP152, CEP164, CEP19, CEP290, CEP41, CEP55, CEP57, CEP63, CEP83, CFAP418, CHD7, CHRM3, CIT, COG6, COPB2, COQ2, COQ7, COX14, CPAP, CPLANE1, CPT2, CRB2, CREBBP, CRKL, CSPP1, CTU2, CWC27, DACT1, DCC, DCDC2, DCHS1, DEAF1, DHCR24, DHCR7, DHX16, DICER1, DLL1, DLL4, DMXL2, DNAJB11, DNAJC30, DSTYK, DUSP6, DYNC2H1, DYNC2I1, DYNC2I2, DYNC2LI1, DYRK1A, DZIP1L, ELN, EP300, ERCC4, ERCC6, ERCC8, ESCO2, ETFA, ETFB, ETFDH, EVC, EVC2, EYA1, FAM149B1, FAN1, FANCA, FANCB, FANCC, FANCD2, FANCE, FANCF, FANCG, FANCI, FANCL, FANCM, FAT4, FBLN5, FBXW11, FEZF1, FGF10, FGF17, FGF20, FGF8, FGFR1, FGFR2, FGFR3, FIBP, FKRP, FKTN, FLCN, FLI1, FLRT3, FOXC1, FOXC2, FOXP1, FRAS1, FREM1, FREM2, GANAB, GATA1, GATA2, GATA3, GDF3, GDF6, GEMIN4, GLI1, GLI2, GLI3, GLIS2, GLIS3, GNAO1, GNB2, GP1BB, GPC3, GPC4, GREB1L, GRIN1, GRIP1, GRM7, HAAO, HDAC4, HDAC8, HESX1, HMGA2, HNF1A, HNF1B, HNF4A, HNRNPU, HOXA13, HOXD13, HPSE2, HS2ST1, HS6ST1, HSD17B4, HSPA9, HSPG2, IFNG, IFT140, IFT172, IFT27, IFT43, IFT54, IFT74, IFT80, IGF2, IL17RD, INPP5E, INS, INSL3, INTS1, INTU, INVS, IQCB1, IQSEC2, ITGA6, ITGA8, ITGB4, JAG1, JAM3, KAT6B, KCNJ11, KCNJ2, KCNJ5, KCTD1, KDM6A, KIAA0586, KIAA0753, KIF14, KIF7, KMT2D, KNL1, KYNU, LAMA3, LAMB3, LAMC2, LARGE1, LEMD3, LIFR, LIPT2, LMBRD1, LMOD1, LMX1B, LRP4, LRP5, LUZP1, LZTFL1, MAD2L2, MAPKBP1, MBTPS2, MCM5, MCPH1, MDM2, MEOX1, METTL5, MFSD2A, MKKS, MKS1, MNX1, MPDU1, MUC1, MYCN, MYH11, MYLK, MYOD1, NAA10, NADSYN1, NCAPD3, NCAPG2, NCF1, NDNF, NDUFAF3, NDUFB8, NDUFS2, NEK1, NEK8, NEUROD1, NEUROD2, NF1, NFIA, NIPBL, NODAL, NOTCH2, NPHP1, NPHP3, NPHP4, NRIP1, NSD1, NSD2, NSDHL, NXN, OCRL, OFD1, PALB2, PAX1, PAX2, PAX4, PBX1, PDE6D, PDSS2, PEX1, PEX10, PEX11B, PEX12, PEX13, PEX14, PEX16, PEX19, PEX2, PEX26, PEX3, PEX5, PEX6, PHC1, PHGDH, PIEZO2, PIGN, PIGP, PIGQ, PIGT, PIK3C2A, PIK3CA, PIK3CD, PKD1, PKD2, PKHD1, PLEC, PLVAP, PMM2, PNKP, POMT1, POMT2, POR, PORCN, PPP1R15B, PPP2R1A, PPP2R3C, PQBP1, PRDM16, PRKAR1A, PRKCSH, PRMT7, PSMD12, PTCH1, PTEN, PTPN11, PUF60, PYCR2, RAD21, RAD51, RAD51C, RAI1, RARB, REN, RERE, RET, RFWD3, RIPK4, RMND1, ROBO2, ROR2, RPGRIP1, RPGRIP1L, RPL11, RPL15, RPL18, RPL26, RPL27, RPL35, RPL35A, RPL5, RPS10, RPS15A, RPS17, RPS19, RPS24, RPS26, RPS27, RPS28, RPS29, RPS7, RSPO2, RTTN, SALL1, SALL4, SASS6, SCAPER, SCN2A, SCO2, SDCCAG8, SEC61A1, SEC63, SEMA3A, SEMA3E, SETBP1, SETD2, SF3B2, SF3B4, SHANK3, SHH, SIK1, SIX1, SIX2, SIX3, SIX5, SKI, SKIC2, SKIC3, SLC25A22, SLIT2, SLX4, SMC1A, SMC3, SMO, SNRPB, SON, SOX10, SOX11, SOX17, SOX9, SPEN, SPOP, SPRY4, SRCAP, SRGAP1, STIL, STK11, STRA6, STS, SUFU, SURF1, TACR3, TAF13, TBC1D1, TBC1D24, TBX1, TBX18, TBX3, TBX6, TCTN1, TCTN2, TCTN3, TFAP2A, THOC6, TKT, TMEM107, TMEM138, TMEM216, TMEM218, TMEM231, TMEM237, TMEM260, TMEM67, TNXB, TOP2B, TP63, TRAP1, TRAPPC14, TRIM32, TRIM8, TRIP11, TRIP13, TRRAP, TSC1, TSC2, TTC21B, TTC8, TXNDC15, TXNL4A, UBE2T, UMOD, UPK3A, USP9X, VANGL1, VHL, VWA2, WBP11, WDPCP, WDR11, WDR19, WDR35, WDR62, WDR72, WNT3, WNT4, WNT5A, WT1, XPNPEP3, XRCC2, XRCC4, ZEB2, ZIC2, ZIC3, ZMYM2, ZNF148, ZNF423, ZNF699, ZPR1

Column: 41467_2025_62319_MOESM2_ESM.xlsx-D1-Gene_list-AKA
Genes (5): ANOS1, BUB1, CFAP418, CPLANE1, KCTD1

Column: 41467_2025_62319_MOESM3_ESM.xlsx-D3-Diagnostic_analysis-Gene_name
Genes (95): ABCC8, ACTG2, ALG8, ANOS1, ARX, ASPM, BBS1, BBS10, BBS2, BBS7, BBS9, BMP4, BNC2, CD96, CDC5L, CDKN1C, CHD7, CPLANE1, CPT2, DACT1, DHCR7, DNAJB11, DSTYK, DYRK1A, EP300, EYA1, FGFR2, FRAS1, GANAB, GATA3, GDF6, GREB1L, HDAC8, HNF1A, HNF1B, HOXD13, INVS, ITGA8, JAG1, KAT6B, KMT2D, LMBRD1, LMX1B, LRP5, LUZP1, MNX1, MUC1, NF1, NIPBL, NOTCH2, NPHP1, NPHP4, NSD1, OFD1, PAX2, PBX1, PKD1, PKD2, PKHD1, PRKCSH, PRMT7, PSMD12, PTCH1, PTEN, PUF60, RAD21, REN, RET, RMND1, RPL5, SALL1, SALL4, SEC63, SEMA3A, SF3B2, SIK1, SIX5, SLIT2, SON, TBX18, TBX6, TFAP2A, TMEM138, TOP2B, TRAP1, TRRAP, TSC2, UPK3A, USP9X, VHL, WBP11, WNT5A, WT1, ZEB2, ZMYM2

Column: 41467_2025_62319_MOESM5_ESM.xlsx-D10-Candidate_Genes-Unnamed_1
Genes (39): ADARB2, ANK2, ARID3A, CACNA2D2, CELSR1, DDX3X, DMTN, DOCK9, EIF3A, ERBB4, FBL, FHIP1B, FNIP1, INTS2, KLC2, KMT2A, MAGEL2, MAP2, MAP4K4, MAZ, MYB, NPEPPS, NR1H3, NR2F2, NR6A1, PHF8, PLXNA1, PSME3, RACK1, RC3H2, SMARCC1, SSBP2, STAT1, SUPT6H, TBC1D10B, TCP1, TLK2, XPO1, ZNF217
